Paper: PMC12084008
Gene lists read by software from the paper's tables and supplementary files (Rummagene). Names were converted to human gene symbols, whatever the organism studied; row order is not kept.

Column: elife-98631-supp1.xlsx-Table_S2-Antibody_againt
Genes (13): ILF3 RACK1 EIF3J EIF5 TSR2 FMR1 RPS25 PCBP2 RPS26 FUS RPS6 PDCD4 RPS15

Column: elife-98631-supp1.xlsx-Table_S3-Gene_names
Genes (454): PGD EIF5B PPM1G TUBB6 KRT10 PLIN3 SHMT2 TXNL1 SYN1 ACLY RCC1 NOP58 ATP1A3 ARPC1A RACK1 NOP56 LAP3 TKT FTSJ3 UMPS PSMC5 RPL23A ECHS1 SNRNP200 HSPA4 MRPL15 KNOP1 CTPS1 KRT2 RPSA DKC1 SFPQ U2SURP RPL11 RPF2 GYS1 GART HYOU1 LAS1L PRDX4 RPL37A PUS1 EEF1A2 GOT2 PPA1 TMED10 PHB2 DNMT1 DDX50 SLC25A10 HNRNPD AP3D1 EPRS1 DDX52 TTC27 NUP93 SARNP RPS15A TRIP13 PRP4K KRT18 SLC1A2 NTM STRAP XRCC6 HSPA9 ALB MIF LDHB TUBA1A ATAD5 CCT3 EFTUD2 XRCC5 RTN4 ABCF1 ATIC CAD IDH1 DDX46 PTBP1 ELOA MYL1 VPS29 USP5 KRT9 HNRNPH3 RPS14 SON RPL5 FKBP4 UTRN S100A9 FSCN1 VDAC2 SF3A1 EZR GSPT2 CWF19L2 CRNN RBBP6 SUPT16H CCT4 MCM2 KRT16 KRT84 ACACB MYO18A PUF60 SSRP1 TXNDC17 PARP1 CCAR2 EIF3D KRTAP19-5 CKB MDH2 CORO1C MYH3 PHF2 MAP3K12 CD2BP2 TCP1 RBBP4 RPS8 HNRNPH2 CDC37 ZNF804A RPL10 TXN RARS1 ARG1 TSR1 TOP1 PSMD7 DSC3 DDX17 ALOX12B TMPO ABCF2 CTSD NUCLEOLIN HNRNPL UNC45A CHD4 DCD SNX14 PDIA3 PRDX6 MCM7 PCBP1 GTF3C1 DSP RPN2 SPTAN1 KRT71 CSDE1 HSP90AA1 H4C1 ATP1A2 HSPA5 NAF1 VCP FH PA2G4 RUVBL2 KPNB1 TUBB3 RPL38 RABL6 AHCY NIBAN2 NCAPG VDAC1 AZGP1 SERBP1 DPYSL2 UBR2 ATP5F1B HSD17B10 DHX16 SSB NEFL KIF20B CST4 KRT1 CCT2 PFN1 TXNRD1 FLG2 HDLBP PSMC1 DDOST EEF1G PSMB7 SRRM2 FBL C1QBP PIP KCTD12 RPS23 RAB5B RPA1 PLP1 DSG1 CASP14 PSMA6 WDR6 RPS6 ZC3H15 AARS1 PC ATP5F1A CYB5B ACACA KRT8 LGALS1 ABCE1 HNRNPK RRP12 YWHAE DARS1 FLNB PFAS RPS7 DIS3 BPHL TCERG1 GTPBP4 SOD2 RPS3A KRT5 TUFM RPS3 HADH PCCA SPTBN1 HNRNPA3 RSBN1 PDIA6 POF1B BPIFA1 DDX21 HACD3 JAK3 RPE PTMA PCNA NCAM1 DHX9 METAP2 MDC1 SF3B1 EXOSC10 KRT77 LYAR TCOF1 NAMPT IQGAP1 LUC7L3 TFAP2A RPS26 RAN LSM12 NSUN2 RBM8A CLPB SNRPE PSMA5 SNX5 UBA1 MYBBP1A HINT1 HNRNPF GCN1 PKM LMNB1 MXRA5 ANXA1 ATP1A1 DLAT MYH9 XPNPEP1 NUDT5 NAT10 SERPINH1 PSMD10 JUP KHDRBS1 TOMM22 RAB1B DSC1 NUP58 PSMC3 TPI1 HNRNPH1 LMNA TTF1 PRDX2 KCTD13 VDAC3 NAP1L1 SCRIB CCT8 RBM15 TAOK1 DNM1 RPL31 PIGR TAF2 CLTC NPM1 EIF4B TRIM28 ETFA DDX5 EIF4A3 DDX56 NDUFS1 KIF13A RPS4X PTPN11 SYN2 RIOK1 GAPDH CDC5L G6PD MCCC1 COIL DDX18 HNRNPC RSBN1L HNRNPA2B1 PSMB5 PCCB HSPH1 PAICS RFC1 EIF2S1 RPL3 POLR2H CREG1 RCC2 RPS2 LDHA DBN1 HSDL2 TUBA3E UQCRC1 CKAP4 FASN ENO1 MTHFD1 SRPK1 RRM1 PFDN2 UBE2O ELP1 CCT6A NDUFV1 NASP BPTF CPS1 PSMB3 IMPDH2 YWHAZ TXN2 HSP90B1 EIF3I MPRIP CORO1B U2AF2 BRIX1 HSD17B4 LRRC15 TCF20 KIF27 EPB41L5 SNW1 DENND3 PSMB2 PHB1 ATP2A2 EEF2 AGPS RPL18 KRT78 LSM14A PSMD12 CTBP1 GNL3 AGA ALDOA RPL12 RPS24 HSP90AB1 CALU ATG4B DHX15 GDA IGF2BP1 SF3B2 LRBA PMPCB KRT14 CST2 HSPD1 RPL15 SLC3A2 MBP VTN SSBP1 PNP NOL9 SNRPA HGSNAT LUC7L2 RSL1D1 LTF AGAP3 HNRNPR RAB5C MYH10 CCT7 DDB1 HNRNPM CFL1 PLOD1 EIF3H SRRT PRMT1 SYNCRIP HMGXB4 SRP14 RPL30 TFRC GUK1 VIM RPL23 MAP1B RPN1 PRPF19 KRT17 ZG16B HNRNPU RRP1B BLMH CST1 MACROH2A1 RUVBL1 HLCS TARS1 TPT1 DHX37

Column: elife-98631-supp1.xlsx-Table_S5-T_Gene_names
Genes (189): ACLY KRT10 SRP14 DDX18 SERBP1 ALDOA RARS1 GNL3 ABCE1 NUP58 XRCC6 TCF20 PDIA6 HSPA9 CREG1 U2AF2 RSBN1L SCRIB CCT2 HSPD1 DHX9 CKB HDLBP NPM1 RPL3 AZGP1 JUP IGF2BP1 SNW1 CHD4 SRRM2 MYH9 PTBP1 DDX17 PRDX6 DSC1 RPS3A UBR2 HNRNPH1 IMPDH2 ALB TOMM22 HSPA4 KRT9 RPS26 IQGAP1 H4C1 HSPH1 GTPBP4 TOP1 ELOA TSR1 CLTC RPS4X FTSJ3 EZR SRPK1 PCCA PSMA5 RPL23 HSP90AA1 NUCLEOLIN CCT7 NOP58 RPL12 ACACB C1QBP HNRNPA2B1 SNRNP200 RPSA DHX15 MRPL15 HSPA5 CASP14 SHMT2 GSPT2 S100A9 KNOP1 RPL38 RRP1B TAOK1 ARG1 PCCB ABCF1 EIF5B PLP1 MDH2 ATP5F1B CKAP4 TUBA1A AP3D1 PFN1 WDR6 EEF1G DDX52 SFPQ SNRPE PC HNRNPM RPS7 PUF60 FASN EEF1A2 GAPDH CTPS1 CTSD PHB2 EFTUD2 CTBP1 PDIA3 DDX5 ABCF2 DBN1 RPL31 EPRS1 HNRNPK RPS6 BPTF NOP56 KRT14 CCT8 COIL NAP1L1 PSMC1 RPS15A POF1B PRDX4 TCOF1 DSP RPS8 RABL6 KRT78 SON ACACA MCCC1 PSMB2 CDC5L NOL9 DENND3 RAN FLG2 NAT10 FBL CAD EIF4A3 PRMT1 UNC45A EEF2 PRP4K MACROH2A1 KRT2 PKM HSD17B10 HSP90AB1 PARP1 PPM1G RPS24 TCERG1 PRDX2 LUC7L3 DDX50 PHB1 HNRNPR ENO1 CCT3 HSD17B4 RPS3 RPL10 DHX16 RPL23A DNMT1 HNRNPU NAF1 KCTD12 LYAR VIM MYBBP1A KRT5 PAICS KRT1 DCD PSMC5 RPS2 EXOSC10 SERPINH1 DDX56 EIF3I VTN PIP
